Paper: PMC10891104
Gene lists read by software from the paper's tables and supplementary files (Rummagene). Names were converted to human gene symbols, whatever the organism studied; row order is not kept.

Column: 41598_2024_54924_MOESM1_ESM.xlsx-Na-vs-Nb_filter_annot-Identification_of_differentially_expressed_genes_in_CPAM
Genes (583): ABCA13, ABCB1, ACSBG1, ADGB, ADH1C, ADRA1B, AGBL2, AGBL4, AGR2, AK7, AK8, AKAP14, ALOX15, AMY1C, ANKFN1, ANKK1, ANKRD18A, ANKRD45, ANKRD66, ANKUB1, APLN, APOBEC4, AQP5, ARHGAP40, ARMC3, ARMH2, ARX, ASB14, ATF7-NPFF, ATG9B, ATP2B3, ATP6V1B1, AXDND1, B3GALT5, B3GNT3, B3GNT6, B9D1, BAIAP3, BBOF1, BCAS1, BEST4, BMP8A, BMPR1B, BNIPL, BSCL2, BTG4, C10orf95, C11orf16, C11orf97, C12orf75, C14orf180, C1orf141, C1orf87, C20orf96, C21orf58, C22orf15, C22orf23, C2orf81, C6, C6orf118, C6orf132, C6orf141, C7orf57, C8orf34, CA12, CA8, CACNG6, CALML4, CAPS, CAPSL, CATIP, CATSPERD, CCDC13, CCDC146, CCDC148, CCDC157, CCDC17, CCDC170, CCDC175, CCDC180, CCDC181, CCDC187, CCDC191, CCDC24, CCDC30, CCDC33, CCDC39, CCDC40, CCDC60, CCDC74A, CCDC74B, CCDC78, CCDC81, CCDC89, CCL11, CCNA1, CCSER1, CD164L2, CDC20B, CDH2, CDH26, CDHR3, CDHR4, CDK15, CEACAM5, CEP126, CERKL, CETN2, CFAP100, CFAP107, CFAP119, CFAP126, CFAP141, CFAP144, CFAP157, CFAP184, CFAP206, CFAP20DC, CFAP210, CFAP251, CFAP263, CFAP276, CFAP299, CFAP300, CFAP43, CFAP45, CFAP46, CFAP47, CFAP52, CFAP53, CFAP54, CFAP57, CFAP58, CFAP61, CFAP65, CFAP69, CFAP70, CFAP73, CFAP77, CFAP90, CFAP91, CFAP95, CFAP96, CFAP99, CH25H, CHD5, CHD9NB, CHST5, CHST9, CIBAR2, CIMAP1B, CIMAP3, CIMIP1, CIMIP2B, CIMIP5, CLCA2, CLDN16, CLDN8, CLDN9, CLGN, CLXN, CNGA4, CNTN5, COL9A2, COLEC10, CP, CPA3, CPB2, CRACR2B, CRISP2, CRLF1, CROCC2, CSMD1, CTXN1, CWH43, CYP2F1, CYP2J2, DAW1, DCDC1, DCDC2B, DCST2, DERL3, DEUP1, DLEC1, DNAAF1, DNAAF11, DNAAF3, DNAAF4, DNAAF6, DNAAF8, DNAH10, DNAH11, DNAH12, DNAH2, DNAH3, DNAH5, DNAH6, DNAH7, DNAH9, DNAI1, DNAI3, DNAI4, DNAI7, DNAJA4, DNAJB13, DNALI1, DNER, DOC2A, DRC1, DRC10, DRC12, DRC2, DRC3, DRC5, DRC7, DRC9, DTHD1, DYDC1, DYDC2, DYNLRB2, DYNLT4, DZANK1, ECRG4, ECT2L, EDARADD, EFCAB12, EFCAB6, EFHB, EFHC2, EFNB3, ELAPOR1, ELL3, ENKUR, ENO4, EPN3, EPPIN, ERICH3, ERICH5, ERN2, ESPN, EYA1, FAAH2, FABP6, FAM181B, FAM216B, FAM227A, FAM229B, FAM47E, FAM81B, FAM86B1, FANK1, FAT2, FBXL13, FBXL16, FBXO15, FBXO36, FBXW10, FCN3, FERMT1, FGFBP2, FHAD1, FHOD3, FLACC1, FMN2, FNDC11, FOXA1, FOXJ1, FOXO6, FRMPD2, FSIP1, GAS2L2, GDF15, GDF7, GGT6, GHRL, GJB7, GLB1L2, GLRA3, GLRB, GPR158, GPR162, GRHL1, GRIA3, GRIK2, GRIK5, GRIN3B, GRM5, GSTA1, GSTA3, HAGHL, HAPLN1, HCN4, HEPACAM2, HHLA2, HMCN2, HNF4A, HNF4G, HOATZ, HS3ST6, HS6ST2, HSD17B13, HSPA4L, HYDIN, IFT56, IGSF9, IGSF9B, IL13RA2, IL17REL, IL5RA, INHBB, IQANK1, IQCH, IQUB, KCNA5, KCNH3, KCNJ16, KCNK2, KCNRG, KCTD1, KIAA0319, KIAA2012, KIF19, KIF21A, KIF24, KIF6, KIF9, KLHL13, KLHL32, KLK11, KLK13, KNDC1, KRT15, KRT17, KRT5, LCA5L, LDB3, LDLRAD1, LEKR1, LIAT1, LIF, LKAAEAR1, LMNTD1, LMX1B, LOC102723475, LOC102725191, LOC107983987, LRGUK, LRP2, LRP2BP, LRRC10B, LRRC18, LRRC23, LRRC34, LRRC4, LRRC43, LRRC46, LRRC51, LRRC56, LRRC63, LRRC71, LRRC73, LRRC74B, LRRC9, LRRIQ1, LTC4S, MAK, MAP1A, MAP3K19, MAP7D2, MAPK15, MAPRE3, MARCHF10, MAT1A, MCIDAS, MDH1B, MKX, MNS1, MORN2, MORN3, MORN5, MROH9, MS4A2, MS4A8, MUC15, MUC16, MUC20, MUC4, MYB, MYCBPAP, MYLK3, MYO7B, NCR3LG1, NECTIN4, NEK10, NEK11, NEK5, NGEF, NME5, NME9, NPHP1, NPTX1, NRG2, NRG4, NSUN7, NTRK2, NUP62CL, NWD1, ODAD1, ODAD2, ODAD3, ODAD4, OMG, OR6C2, OSCP1, PACRG, PAX9, PCDH19, PCDH20, PCDHB1, PCSK1N, PIERCE1, PIGR, PIH1D2, PLCH2, PLEKHG7, PLEKHS1, PLN, PLPP2, PLPPR3, PNMA8C, POTEI, PPIL6, PPM1E, PPP1R42, PROM1, PRR18, PRR29, PRSS22, PTPRT, PTPRZ1, PWWP3B, RAB36, RABL2B, RADX, RAMP1, REEP6, RGS22, RHOV, RHPN1, RHPN2, RIBC1, RIBC2, ROPN1L, RP1, RSPH1, RSPH10B, RSPH10B2, RSPH14, RSPH4A, RSPH9, RUNDC3B, RYR3, SACK1A, SACK1B, SACK1F, SAMD15, SAXO2, SAXO4, SCGB1A1, SCGB3A2, SCUBE3, SEMA3G, SIX1, SIX4, SLC22A4, SLC27A2, SLC28A2, SLC44A4, SLC44A5, SLC45A3, SLC4A8, SLC9C2, SMAD6, SMIM22, SMIM31, SMIM5, SMOC2, SNTN, SOCS7, SOX2, SPA17, SPACA9, SPAG17, SPAG6, SPAG8, SPATA17, SPATA18, SPATA4, SPATS1, SPEF1, SPMIP6, SPP1, SPRR2A, SPTBN2, SRCIN1, SRD5A2, ST6GALNAC1, STK33, STMND1, STOML3, STOX1, SYT8, TCP11X2, TEKT1, TEKT2, TEKT3, TEKT4, TENM2, TEX26, TEX9, TIGD4, TMEM130, TMEM184A, TMEM190, TMEM212, TMEM231, TMEM232, TMEM45B, TMEM67, TMPRSS3, TMPRSS4, TNS4, TOGARAM2, TP63, TP73, TPSAB1, TPSB2, TRIM29, TRPV4, TSGA10, TSNAXIP1, TSPAN1, TTC16, TTC21A, TTC23L, TTC29, TTC6, TTLL10, TTLL6, TTLL9, TUBA4B, TUBB1, UBXN10, UBXN11, UGT1A6, UNC79, USP2, USP43, USP6, VAT1L, VGLL1, VSIG1, VSTM2L, VTCN1, VWA3A, VWA3B, VWA5B1, VWA5B2, VWA7, WDR38, WDR49, WDR54, WDR93, WHRN, WIPF3, WNK2, XDH, ZBBX, ZC2HC1C, ZFHX2, ZMYND10, ZMYND12, ZNF474

Column: 41598_2024_54924_MOESM1_ESM.xlsx-Na-vs-Nb_filter_annot-Unnamed_26
Genes (581): ABCA13, ABCB1, ACSBG1, ADGB, ADH1C, ADRA1B, AGBL2, AGBL4, AGR2, AK7, AK8, AKAP14, ALOX15, AMY1C, ANKFN1, ANKK1, ANKRD18A, ANKRD45, ANKRD66, ANKUB1, APLN, APOBEC4, AQP5, ARHGAP40, ARMC3, ARMH2, ARX, ASB14, ATF7-NPFF, ATG9B, ATP2B3, ATP6V1B1, AXDND1, B3GALT5, B3GNT3, B3GNT6, B9D1, BAIAP3, BBOF1, BCAS1, BEST4, BMP8A, BMPR1B, BNIPL, BSCL2, BTG4, C10orf95, C11orf16, C11orf97, C12orf75, C14orf180, C1orf141, C1orf87, C20orf96, C21orf58, C22orf15, C22orf23, C2orf81, C6, C6orf118, C6orf132, C6orf141, C7orf57, C8orf34, CA12, CA8, CACNG6, CALML4, CAPS, CAPSL, CATIP, CATSPERD, CCDC13, CCDC146, CCDC148, CCDC157, CCDC17, CCDC170, CCDC175, CCDC180, CCDC181, CCDC187, CCDC191, CCDC24, CCDC30, CCDC33, CCDC39, CCDC40, CCDC60, CCDC74A, CCDC74B, CCDC78, CCDC81, CCDC89, CCL11, CCNA1, CCSER1, CD164L2, CDC20B, CDH2, CDH26, CDHR3, CDHR4, CDK15, CEACAM5, CEP126, CERKL, CETN2, CFAP100, CFAP107, CFAP119, CFAP126, CFAP141, CFAP144, CFAP157, CFAP184, CFAP206, CFAP20DC, CFAP210, CFAP251, CFAP263, CFAP276, CFAP299, CFAP300, CFAP43, CFAP45, CFAP46, CFAP47, CFAP52, CFAP53, CFAP54, CFAP57, CFAP58, CFAP61, CFAP65, CFAP69, CFAP70, CFAP73, CFAP77, CFAP90, CFAP91, CFAP95, CFAP96, CFAP99, CH25H, CHD5, CHST5, CHST9, CIBAR2, CIMAP1B, CIMAP3, CIMIP1, CIMIP2B, CIMIP5, CLCA2, CLDN16, CLDN8, CLDN9, CLGN, CLXN, CNGA4, CNTN5, COL9A2, COLEC10, CP, CPA3, CPB2, CRACR2B, CRISP2, CRLF1, CROCC2, CSMD1, CTXN1, CWH43, CYP2F1, CYP2J2, DAW1, DCDC1, DCDC2B, DCST2, DERL3, DEUP1, DLEC1, DNAAF1, DNAAF11, DNAAF3, DNAAF4, DNAAF6, DNAAF8, DNAH10, DNAH11, DNAH12, DNAH2, DNAH3, DNAH5, DNAH6, DNAH7, DNAH9, DNAI1, DNAI3, DNAI4, DNAI7, DNAJA4, DNAJB13, DNALI1, DNER, DOC2A, DRC1, DRC10, DRC12, DRC2, DRC3, DRC5, DRC7, DRC9, DTHD1, DYDC1, DYDC2, DYNLRB2, DYNLT4, DZANK1, ECRG4, ECT2L, EDARADD, EFCAB12, EFCAB6, EFHB, EFHC2, EFNB3, ELAPOR1, ELL3, ENKUR, ENO4, EPN3, EPPIN, ERICH3, ERICH5, ERN2, ESPN, EYA1, FAAH2, FABP6, FAM181B, FAM216B, FAM227A, FAM229B, FAM47E, FAM81B, FAM86B1, FANK1, FAT2, FBXL13, FBXL16, FBXO15, FBXO36, FBXW10, FCN3, FERMT1, FGFBP2, FHAD1, FHOD3, FLACC1, FMN2, FNDC11, FOXA1, FOXJ1, FOXO6, FRMPD2, FSIP1, GAS2L2, GDF15, GDF7, GGT6, GHRL, GJB7, GLB1L2, GLRA3, GLRB, GPR158, GPR162, GRHL1, GRIA3, GRIK2, GRIK5, GRIN3B, GRM5, GSTA1, GSTA3, HAGHL, HAPLN1, HCN4, HEPACAM2, HHLA2, HMCN2, HNF4A, HNF4G, HOATZ, HS3ST6, HS6ST2, HSD17B13, HSPA4L, HYDIN, IFT56, IGSF9, IGSF9B, IL13RA2, IL17REL, IL5RA, INHBB, IQANK1, IQCH, IQUB, KCNA5, KCNH3, KCNJ16, KCNK2, KCNRG, KCTD1, KIAA0319, KIAA2012, KIF19, KIF21A, KIF24, KIF6, KIF9, KLHL13, KLHL32, KLK11, KLK13, KNDC1, KRT15, KRT17, KRT5, LCA5L, LDB3, LDLRAD1, LEKR1, LIAT1, LIF, LKAAEAR1, LMNTD1, LMX1B, LOC102723475, LOC107983987, LRGUK, LRP2, LRP2BP, LRRC10B, LRRC18, LRRC23, LRRC34, LRRC4, LRRC43, LRRC46, LRRC56, LRRC63, LRRC71, LRRC73, LRRC74B, LRRC9, LRRIQ1, LRTOMT, LTC4S, MAK, MAP1A, MAP3K19, MAP7D2, MAPK15, MAPRE3, MARCHF10, MAT1A, MCIDAS, MDH1B, MKX, MNS1, MORN2, MORN3, MORN5, MROH9, MS4A2, MS4A8, MUC15, MUC16, MUC20, MUC4, MYB, MYCBPAP, MYLK3, MYO7B, NCR3LG1, NECTIN4, NEK10, NEK11, NEK5, NGEF, NME5, NME9, NPHP1, NPTX1, NRG2, NRG4, NSUN7, NTRK2, NUP62CL, NWD1, ODAD1, ODAD2, ODAD3, ODAD4, OMG, OR6C2, OSCP1, PACRG, PAX9, PCDH19, PCDH20, PCDHB1, PCSK1N, PIERCE1, PIGR, PIH1D2, PLCH2, PLEKHG7, PLEKHS1, PLN, PLPP2, PLPPR3, PNMA8C, POTEI, PPIL6, PPM1E, PPP1R42, PROM1, PRR18, PRR29, PRSS22, PTPRT, PTPRZ1, PWWP3B, RAB36, RABL2B, RADX, RAMP1, REEP6, RGS22, RHOV, RHPN1, RHPN2, RIBC1, RIBC2, ROPN1L, RP1, RSPH1, RSPH10B, RSPH10B2, RSPH14, RSPH4A, RSPH9, RUNDC3B, RYR3, SACK1A, SACK1B, SACK1F, SAMD15, SAXO2, SAXO4, SCGB1A1, SCGB3A2, SCUBE3, SEMA3G, SIX1, SIX4, SLC22A4, SLC27A2, SLC28A2, SLC44A4, SLC44A5, SLC45A3, SLC4A8, SLC9C2, SMAD6, SMIM22, SMIM31, SMIM5, SMOC2, SNTN, SOCS7, SOX2, SPA17, SPACA9, SPAG17, SPAG6, SPAG8, SPATA17, SPATA18, SPATA4, SPATS1, SPEF1, SPMIP6, SPP1, SPRR2A, SPTBN2, SRCIN1, SRD5A2, ST6GALNAC1, STK33, STMND1, STOML3, STOX1, SYT8, TCP11X2, TEKT1, TEKT2, TEKT3, TEKT4, TENM2, TEX26, TEX9, TIGD4, TMEM130, TMEM184A, TMEM190, TMEM212, TMEM231, TMEM232, TMEM45B, TMEM67, TMPRSS3, TMPRSS4, TNS4, TOGARAM2, TP63, TP73, TPSAB1, TPSB2, TRIM29, TRPV4, TSGA10, TSNAXIP1, TSPAN1, TTC16, TTC21A, TTC23L, TTC29, TTC6, TTLL10, TTLL6, TTLL9, TUBA4B, TUBB1, UBXN10, UBXN11, UGT1A6, UNC79, USP2, USP43, USP6, VAT1L, VGLL1, VSIG1, VSTM2L, VTCN1, VWA3A, VWA3B, VWA5B1, VWA5B2, VWA7, WDR38, WDR49, WDR54, WDR93, WHRN, WIPF3, WNK2, XDH, ZBBX, ZC2HC1C, ZFHX2, ZMYND10, ZMYND12, ZNF474
